Paper: PMC11149885
Source: Rummagene, which extracts columns of genes from supplementary tables. Genes are given as human symbols even where the study used another organism, and not in the table's order.

Column: pone.0304782.s004.xlsx-Fig_2B-Unnamed_0; pone.0304782.s004.xlsx-S1-Unnamed_0
Genes (7): FGFR1, TEK, FGFR2, KDR, FGFR3, FLT4, FLT1
